Paper: PMC12145695
Gene lists read by software from the paper's tables and supplementary files (Rummagene). Names were converted to human gene symbols, whatever the organism studied; row order is not kept.

Column: mmc1.xlsx-Sheet5-Gene_Symbol
Genes (199): A2M, ACAA1, ACAA2, ACACA, ACADL, ACADM, ACADVL, ACAT1, ACOX1, ACOX2, ACOX3, ACSBG1, ACSBG2, ACSF3, ACSL1, ACSL4, ACSL6, ACSS1, ACYP1, ACYP2, ADAMTS1, ADAMTS16, ADAMTS17, ADAMTS20, ADAMTS4, ADAMTS5, ADH1C, ADH4, ADIPOQ, AEBP1, AGT, ALDH1B1, ALDH2, ALDH7A1, ALDH9A1, ANGPTL1, ANGPTL4, ANGPTL7, ANOS1, ANXA2, APOA1, APOLD1, AQP7, BCHE, BTC, C1QTNF6, C4A, CCN2, CD36, CES1, CILP, CLPSL2, CLU, COL14A1, COL1A1, COL1A2, COL3A1, COL5A1, COL6A6, CPE, CPT1A, CPT2, CPZ, CREB3L4, CRY2, CRYAB, CXCL2, CYP27A1, CYP7A1, DBI, DCN, DPT, ECHS1, EHHADH, ELOVL2, ELOVL4, ELOVL5, ELOVL6, ELOVL7, EMILIN1, F5, FABP3, FABP4, FADS2, FASN, FBLN7, FGF10, FOXO1, GDF11, GFPT2, GHR, GK, GK2, GLO1, GPX3, GYS2, HACD2, HACD3, HACD4, HADH, HADHA, HADHB, HAPLN3, HSD17B12, HSD17B4, HSPB6, IGF2, IGFBP5, IL6, IL6R, IRS2, KERA, LDHD, LEP, LGI4, LOX, LPL, LRIG1, LRIG3, LRRC17, LRRTM2, MDH1, ME1, ME2, ME3, MECR, MFAP4, MFAP5, MLXIP, MLXIPL, MMP23B, MYH1, MYH2, MYH7, MYOC, NFKBIA, NHERF1, OGA, OGT, OLAH, OLFML2A, OMD, OXSM, PC, PCOLCE2, PDHA1, PENK, PIK3CA, PIK3CB, PKLR, PLIN1, PLIN4, PLIN5, PLTP, PON2, POSTN, PPARG, PPARGC1A, PPP1CB, PPP1R3A, PPP1R3B, PPP1R3E, PPT1, PRKAA1, PRKAG1, PRKAG2, PRKCE, PROCR, PRRG1, PTGFR, PYGL, RLN3, RPS6KA2, RPS6KB1, RXRA, RXRG, S100A14, SCD, SCD5, SCP2, SDC4, SEMA6B, SEMA6C, SERPINE1, SERPINE2, SERPINH1, SFRP2, SFRP5, SLC27A1, SLPI, SMOC1, SMPDL3A, SORBS1, SULF2, TNFAIP6, VCAN, VEGFC, WFIKKN2, XYLT1
